Paper: PMC4552594
Gene lists read by software from the paper's tables and supplementary files (Rummagene). Names were converted to human gene symbols, whatever the organism studied; row order is not kept.

Column: NIHMS706045-supplement-3.xlsx-CD-gene
Caption: in the prediction models for the top disease-associated PrediXcan genes. See Supplemental Note and **Supplemental Table 1**
Genes (8): GPX1, IL23R, NKD1, APEH, ZNF300, BSN, ATG16L1, SLC22A5

Column: NIHMS706045-supplement-3.xlsx-T1D-gene
Caption: in the prediction models for the top disease-associated PrediXcan genes. See Supplemental Note and **Supplemental Table 1**
Genes (28): DDR1, GTF2H4, SUOX, ZSCAN16, AIF1, AGER, DCLRE1B, RPS26, LSM2, ZKSCAN4, GDF11, VARS2, ZNF165, C6orf136, DDAH2, CYP21A2, SH2B3, ATP6V1G2, NCR3, ERBB3, APOM, PRSS16, PHETA1, BTN3A2, POU5F1, TUBB, EGFL8, PTPN22

Column: nihms706045.nxml--Gene
Caption: dataset and identified 41 significant associations (Bonferroni corrected p < 0.05) with five diseases (**Table 1**)  Top PrediXcan results for WTCCC using DGN whole blood prediction modelsPrediXcan results for bonferroni significant gene associations. To account for multiple testing, we used a significance threshold of 5.76×10−6 for all diseases. Chromosome and gene start position are based on GENCODE version 12. The cross validated prediction R2 between predicted and observed gene expression is based on 10-fold cross validation within the DGN whole blood sampleDCLRE1BPTPN22PTPREATG16L1IL23RAPEHZNF300NKD1BSNGPX1SLC22A5KCNN4ZNF165ERBB3EGFL8C6orf136HCG27GTF2H4DDR1AGERPOU5F1ATP6V1G2TUBBAIF1CYP21A2LSM2VARS2APOMDDAH2NCR3ZSCAN16ZKSCAN4RPS26GDF11SUOXBTN3A2PRSS16FAM109ASH2B3
Genes (38): C6orf136, TUBB, CYP21A2, SLC22A5, AIF1, GDF11, EGFL8, PRSS16, APEH, GPX1, IL23R, AGER, BSN, RPS26, SH2B3, ZKSCAN4, ATG16L1, ZNF165, BTN3A2, POU5F1, PTPRE, NCR3, LSM2, ZNF300, VARS2, DCLRE1B, ZSCAN16, DDR1, PTPN22, APOM, KCNN4, ATP6V1G2, GTF2H4, NKD1, SUOX, DDAH2, PHETA1, ERBB3
